Paper: PMC10286240 (part 2 of 4)
Source: Rummagene, which extracts columns of genes from supplementary tables. Genes are given as human symbols even where the study used another organism, and not in the table's order.

Column: Table_1.XLSX-Table_1-Unnamed_5
Caption: Bioconductor package in R software. The datasets were analyzed individually and identified the DEGs (**Supplementary Tables S1**)  Click here for additional data file
Genes (695): ABCB1 ABCB5 ABCB6 ABCC11 ABCC4 ABHD5 ABI2 ACRBP ACSBG1 ACTR3C ADAMTS1 ADAMTS13 ADAMTSL1 ADGRA2 ADGRD2 ADRA1A AGFG2 AGK AGXT AHNAK AKAP19 AKR1C3 AKT2 ALAS2 ALDH4A1 ALDH6A1 ALDOB ALOX12 ALOX15B ANGPT1 ANKFN1 ANKRD13C ANKRD22 ANKRD29 ANKRD33B ANKRD36 ANKUB1 ANXA1 AP1S3 AP2A1 APOBEC1 APOL2 AQP10 ARG1 ARHGAP18 ARHGAP35 ARHGAP44 ARHGEF10 ARHGEF12 ARMC8 ARMCX6 ARMH1 ARPP21 ARSL ASB1 ASB4 ASCL1 ATAT1 ATP6V1H ATP9B AURKA AZU1 B3GALNT1 B3GNT9 BACE1 BCAM BCAR3 BCAT1 BCL2L10 BCL2L14 BCL6B BIRC5 BNC2 BTG4 BTNL9 C10orf53 C11orf96 C19orf47 C1orf167 C21orf58 C3 C6orf141 C6orf58 CABP5 CACNA2D1 CACNG8 CADM2 CADM3 CADM4 CADPS CALCRL CALD1 CAMK1G CAPS CARD16 CARHSP1 CASKIN1 CATSPERE CAVIN2 CCDC121 CCDC184 CCDC198 CCDC60 CCDC80 CCDC88A CCN4 CCNA1 CCNJ CD163L1 CDC42BPA CDH8 CDX2 CEACAM6 CELF1 CEP350 CFAP210 CFAP70 CFAP91 CFDP1 CFI CGA CHAF1A CHDH CHIT1 CHRM3 CHRNA4 CHRNB4 CHST3 CHST6 CIMIP2A CIMIP2B CLCN7 CLDN11 CLDN18 CLDN4 CLSTN2 CLU CMPK1 CMTM5 COG1 COL10A1 COL12A1 COL17A1 COL1A2 COL20A1 COL25A1 COL5A1 CORO1B CPD CPE CPT1A CRACR2A CREG2 CRHR1 CRMP1 CTDSPL CTTN CTXN3 CXCL11 CXCL3 CXCL5 CYB5B CYB5R5 CYGB CYP11B1 CYP26B1 CYP2A13 CYP2C9 CYP3A5 CYP4X1 CYP7A1 DACT2 DAZAP2 DCAF13 DCDC2 DCTN2 DEFA4 DENND6B DEPDC4 DGKG DIRAS1 DIS3L2 DKK3 DLC1 DLG4 DLGAP1 DLGAP5 DLK1 DLL3 DLX1 DMAC2L DMC1 DNAAF8 DNAJC21 DNAJC22 DOCK1 DOCK6 DPPA5 DRICH1 DSEL ECE1 EEPD1 EFHD1 EFNA2 EGF EGLN2 ELOVL3 ELOVL7 EML2 EMP2 EMX1 ENHO ENPP1 ENPP5 EPC1 EPHB2 EPN3 ESCO2 ESR1 ESYT2 EXD2 EXOSC6 F13A1 FABP3 FAM110D FAM170B FARP1 FASN FGF14 FGF18 FGFR4 FIGN FITM2 FMNL2 FNDC1 FOXO3 FREM1 FRMD3 FRS2 FSHR FSTL4 FZD10 GABRG2 GAD2 GALNT18 GAN GAREM2 GART GATA5 GDF11 GFI1B GFOD2 GINS3 GIPC3 GJA10 GJB4 GJC1 GMPR GNB1L GNG11 GNG13 GORAB GP6 GP9 GPD2 GPHB5 GPR107 GPR137 GPR158 GPR161 GPR83 GPX8 GRB14 GREM2 GRIN1 GRIP2 GSX2 GUCA2B GUCY1B1 H2BC14 H3C2 H4C13 H4C8 HBE1 HBQ1 HEMK2 HGD HGF HIC1 HIF3A HIP1 HKDC1 HMGA2 HOXD8 HPS3 HRCT1 HS3ST1 HS3ST4 HS6ST3 HSCB HSD17B12 HSD17B14 HTATIP2 HTN3 HTR7 ID4 IFNL2 IFNW1 IGF2BP2 IL10 IL19 IL22RA2 IL3RA INAVA INSC INSYN2A IRF6 ITGA2B ITGB1 ITGB4 ITGB5 ITIH3 ITSN1 KAZN KCNE4 KCNIP3 KCNK7 KCNK9 KCNMB2 KCNQ1 KCNV2 KDSR KHDRBS3 KIAA0513 KIAA1671 KIAA1958 KITLG KLK5 KLRD1 KLRF1 KNDC1 KRT4 KRTAP9-8 LAMB1 LARP1B LARP6 LAT2 LCN15 LCN2 LGALS12 LGALSL LIPJ LMCD1 LMF1 LRIG1 LRP12 LRRC56 LRRC8B LTBP1 LY6D LYPD8 LZTS2 MACF1 MACROH2A1 MAGI1 MAMDC2 MAP2K7 MAP6D1 MAPRE3 MARVELD3 MBP MCCC2 MEAK7 MED12L MEGF8 MEIS1 MEP1A MESD METAP1D MEX3A MFAP3L MGLL MGST1 MIPOL1 MMP16 MNX1 MOCS2 MORN3 MOS MPDZ MROH2B MRPS14 MS4A3 MSN MSRA MSRB3 MTURN MTUS2 MUC5AC MUC5B MUC7 MUCL3 MYCT1 MYH2 MYH3 MYL4 MYL9 NAALADL2 NDNF NEDD9 NEXN NF2 NFASC NFE2L2 NFIB NFIX NISCH NKAIN4 NNAT NOCT NPAS3 NRP2 NT5DC2 NT5DC4 NTHL1 NTNG1 NTSR1 NYNRIN OBI1 OLFM3 OPCML OPLAH OPRD1 OPRM1 OSGEPL1 PABPC4L PADI3 PAGE5 PAK4 PAK5 PANX2 PARVB PAX3 PAX5 PAX8 PBX1 PCDH9 PCSK6 PCYT1B PDE1C PDE3A PDE5A PDE9A PDGFRA PDHA2 PDIA2 PDLIM3 PELI3 PF4 PFKFB4 PHC2 PHKG2 PIEZO1 PIF1 PIGR PIK3C2A PKP4 PLA2G1B PLB1 PLEK2 PLEKHH2 PLIN4 PLXNA2 PMP2 PNMA6A POC1A PODN POF1B POLN PPARA PPEF1 PPEF2 PPP1R1B PPP3R2 PRKAR2B PRKDC PROS1 PRPH PRR35 PRTFDC1 PSG2 PSMC2 PSMD5 PTGDR PTGS1 PTMS PTTG2 PUM3 PYGO2 PYROXD2 QKI RAB1A RAB4B RAD51B RAG2 RALGAPA2 RAPGEF5 RAPH1 RAPSN RARA RBM43 RBMS3 RBP3 RBPMS2 RCVRN REPS2 RGS16 RGS18 RIMKLA RNASE7 RNF144B RNF183 ROCK1 ROPN1B RPL15 RPL35A RREB1 RTP3 RUNDC3A RUNX1T1 S100A6 S100A8 S1PR3 SARM1 SCEL SCGB1D1 SCN2B SEC14L2 SEC16B SEMA6D SERPINA7 SEZ6L SH3TC2 SIK1 SKA3 SLAMF8 SLC12A1 SLC17A4 SLC17A8 SLC22A23 SLC24A3 SLC25A27 SLC2A1 SLC34A2 SLC35D1 SLC35D3 SLC35G3 SLC44A4 SLC4A1 SLC4A11 SLC4A9 SLC66A3 SLC6A11 SLC6A16 SLC6A8 SLC7A11 SLC9C2 SLCO1A2 SMAD6 SMOC2 SMPD1 SNCA SNX25 SOBP SORBS2 SORCS2 SOX3 SOX6 SOX9 SPACA9 SPAG1 SPAG6 SPARC SPATA17 SPATA22 SPATA31C2 SPATS2 SPINK13 SPNS3 SPOCK3 SPRR2B SPX ST18 ST3GAL3 STON2 STOX2 STRADA STS STX1B SUZ12 SV2C SYN2 SYNRG SYTL3 TAL1 TAS2R7 TBC1D31 TBX2 TBX4 TBX5 TCP10L TDRP TEAD4 TENT5D TEX36 TFPI THBS1 TIMM21 TIMM23 TLL2 TM4SF1 TMED5 TMEM121B TMEM158 TMEM174 TMEM178B TMEM201 TMEM234 TMEM53 TMEM68 TMOD2 TMPO TMPRSS12 TMT1A TNC TNFRSF12A TNPO2 TNS1 TOR1AIP2 TOR2A TPM1 TPM3 TRABD2A TRABD2B TRADD TRIM2 TRIM58 TRIO TRPC6 TSPAN1 TTBK2 TTC38 TTLL5 TUBB1 TUSC3 TYR UBE2D1 UNC13C UTP14A VEPH1 VGLL3 VPS33A VSIG2 VWA3B VWDE VXN WASL WSCD2 ZBTB46 ZBTB47 ZBTB7C ZDHHC11 ZFP28 ZFYVE28 ZGLP1 ZIC4 ZMYND10 ZNF135 ZNF160 ZNF224 ZNF229 ZNF254 ZNF396 ZNF425 ZNF462 ZNF503 ZNF562 ZNF599 ZNF665 ZNF704 ZNF777 ZNF821 ZNF92 ZNRF1 ZWILCH

Column: Table_1.XLSX-Table_1-Unnamed_8
Caption: Bioconductor package in R software. The datasets were analyzed individually and identified the DEGs (**Supplementary Tables S1**)  Click here for additional data file
Genes (1342): A2ML1 AASS ABCA2 ABCA7 ABCA8 ABCA9 ABCB8 ABCC4 ABCC8 ABCC9 ABCG2 ABI3BP ACAP2 ACAP3 ACOX2 ACP7 ACSBG1 ACSF2 ACSS1 ACSS3 ACTG2 ACTL7B ACYP1 ADA ADAD1 ADAM33 ADAMTS10 ADAMTS12 ADAMTS7 ADAMTSL3 ADGRA2 ADGRA3 ADH1A ADH1B ADIPOQ ADIRF AGBL1 AGT AGTR1 AHI1 AIDA AIFM3 AK3 AK4 AKAP8L AKR1C1 AKR1C2 AKR1C3 ALAD ALDH1L2 ALDH2 ALDH6A1 ALG13 ALMS1 ALS2CL ALX3 ALX4 ANKDD1A ANKRD18A ANKRD18B ANKRD23 ANKRD26 ANKRD36B ANKRD40 ANKRD62 ANKZF1 ANLN ANO6 ANP32D ANPEP ANTXR1 ANXA9 AOAH AOX1 AP1G2 APLNR APOBEC3B APOBEC3C APOBEC3F APOF APOLD1 ARAP1 ARHGAP10 ARHGAP15 ARHGAP17 ARHGAP21 ARHGAP29 ARHGAP42 ARHGEF10 ARHGEF28 ARID3B ARL4A ARL6IP6 ARMCX4 ARNT ARSL ART3 ASB4 ASB9 ASIC3 ASPA ASPH ASPM ASPRV1 ATAD3A ATAD5 ATG16L2 ATL3 ATM ATP5ME ATP8B2 AURKA AVIL B4GALNT4 BAIAP3 BANK1 BANP BAZ2B BCAN BCKDHA BCL2L11 BDH2 BDKRB1 BEAN1 BGN BICRAL BLNK BMX BNC2 BPI BPIFA3 BRD10 BSPH1 BTN3A1 C10orf62 C16orf78 C19orf33 C1QTNF7 C1QTNF9B C2CD3 C2orf76 C5 C5orf63 C6orf58 C7 C8A C9orf153 CA14 CAB39L CAD CALD1 CALHM3 CAPNS2 CAPRIN2 CAPS CASP1 CASP8 CASP8AP2 CATSPERH CATSPERT CAV1 CAVIN1 CAVIN2 CAVIN3 CBX8 CC2D2B CCDC170 CCDC171 CCDC175 CCDC183 CCDC24 CCDC30 CCDC38 CCDC54 CCDC70 CCDC93 CCL25 CCND1 CCNL2 CCNT1 CD109 CD34 CDC50B CDH1 CDH23 CDH4 CDHR3 CDK15 CDK18 CDKL3 CELA2B CEMIP CEMIP2 CEMP1 CENPF CENPH CENPI CEP112 CEP120 CEP162 CEP295 CEP295NL CEP55 CEP78 CER1 CERS5 CES1 CES4A CFAP126 CFAP141 CFAP276 CFAP44 CFAP47 CFAP54 CFAP70 CFAP74 CFAP91 CFAP97D1 CFH CFHR1 CFHR3 CFLAR CGNL1 CHCHD5 CHMP6 CHRNA7 CHRNB3 CHST4 CHST6 CIMAP3 CIMIP2A CIMIP4 CLCA4 CLCNKA CLDN11 CLDN17 CLEC17A CLEC1A CLEC2D CLEC3B CLHC1 CLIC6 CLK1 CMKLR2 CMTM2 CMYA5 CNBD1 CNBD2 CNTD1 CNTLN CNTRL COCH COL11A1 COL14A1 COL18A1 COL1A1 COL21A1 COLEC12 COPZ2 CORO6 COX6C COX7B CPA6 CPAMD8 CPED1 CPLANE1 CPN1 CPQ CPS1 CPSF1 CPZ CRABP2 CRACR2A CRB1 CRISP1 CRNN CRYZL1 CSF1 CSPP1 CTCFL CTDSP1 CTDSP2 CTF1 CTNNAL1 CTSK CUL9 CXCL12 CYBRD1 CYP27A1 CYP3A43 CYP4F11 CYS1 CYTH1 CYTL1 DAAM2 DAB2 DAO DAOA DBF4B DCN DCT DDB2 DDO DDR1 DDR2 DDRGK1 DDX19A DEFA5 DEFB125 DEFB127 DEFB136 DENND2C DEPDC1 DES DET1 DHCR7 DHRS9 DMD DMTF1 DNAH1 DNAH17 DNAH2 DNAH6 DNAH8 DNHD1 DNMT3B DOCK1 DOCK5 DPPA3 DRAM1 DRC1 DRC10 DRC2 DSC1 DSC2 DSC3 DSP DUX4 DYNAP DYNC2LI1 DYNLT2 EBF3 EBLN1 ECM2 ECRG4 EDA2R EDN3 EDNRB EEF1AKMT3 EEF1D EEF2K EFEMP1 EFHB ELN EMC2 EMP2 EMP3 ENHO ENO3 ENPP3 ENPP6 ENTHD1 ENTPD2 EPB41 EPB41L4A EPCAM EPHA7 EPHX2 ERAS ERBIN ERCC6L2 ERMN ERV3-1 ERVV-1 ESPL1 EVA1A EVI5 EVX2 EXOSC10 EYA2 EYS F10 FABP12 FABP4 FADS1 FAM111A FAM114A1 FAM114A2 FAM167B FAM180B FAM20A FAM227A FAM90A1 FAM9B FANCB FANCD2 FANCL FAP FAT1 FAT4 FBF1 FBLN1 FBN1 FBXO2 FCGR2B FCHO1 FGD6 FGFR3 FGFR4 FGL2 FIBIN FIRRM FKBP10 FKBP7 FLACC1 FLG2 FLNB FLNC FMO1 FMO3 FMOD FNBP1 FNBP4 FNDC7 FOXD1 FOXJ1 FOXO4 FOXRED2 FREM1 FRK FRMD4B FRMD6 FRMPD2 FRRS1 FRYL FRZB FSHB FSHR FSIP2 FTSJ3 FUT9 FXYD5 FYCO1 GABPA GABRE GALNT12 GALNT15 GALT GAPT GAREM2 GARNL3 GATB GCFC2 GDPD2 GDPD4 GEMIN2 GFAP GGACT GGTA1 GH2 GHR GJC2 GK5 GKAP1 GLIPR1L2 GLT8D2 GMPR GNAT1 GNB3 GNG12 GNG2 GOLIM4 GP5 GPA33 GPC3 GPC4 GPC6 GPER1 GPIHBP1 GPR108 GPR148 GPR149 GPR174 GPR39 GPR85 GPT2 GPX8 GRAMD2B GREB1L GRIN1 GRP GSAP GSN GSTA3 GSTM5 GTF3C6 GUCA1C GUCY1A1 GUCY2D GUCY2F GYPB GZMK H1-10 H1-2 H1-4 H2AC17 H2AC4 H2AC8 H2AJ H3C10 H3C11 H3C3 H3C8 H4C9 HAO1 HAUS3 HAUS5 HCAR2 HDAC1 HDDC3 HEATR4 HEBP1 HELT HES5 HEXD HHATL HIBCH HIC2 HIF3A HIP1R HMBOX1 HMCN2 HMGN5 HNRNPA1 HOMER3 HOOK2 HOXD8 HPF1 HPR HPSE2 HRCT1 HSF4 HSPB9 HTR1D HTR2B HYAL1 HYDIN IAPP ICOS ID1 ID3 IFIT1B IFNA2 IFNG IFT172 IFT74 IGFBP2 IGSF9 IHH IL11RA IL12B IL13RA1 IL16 IL26 IL31 IL33R INPP5D INPPL1 INSL5 INSRR INTS6L INTS8 IP6K3 IQCE ISYNA1 ITGA2B ITGA8 ITGBL1 ITIH2 ITIH5 ITPKB ITPR2 ITPR3 JAM3 JCHAIN JPH3 JUP KANK2 KANSL1L KAT2A KAT6B KCNA7 KCNC4 KCNG1 KCNJ13 KCNJ16 KCNJ2 KCNK2 KCNMB3 KCNT1 KCTD15 KIAA0930 KIAA1328 KIAA1755 KIAA2012 KIF13A KIF15 KIF16B KIF18A KIF19 KIF1C KIF6 KLC4 KLF1 KLHDC1 KLHL13 KLHL24 KLHL41 KLHL5 KLK1 KLKB1 KLRC4-KLRK1 KRT13 KRT23 KRTAP13-1 KRTAP19-1 KRTAP19-5 KSR2 KTN1 L3MBTL1 LAMA2 LAMA3 LAMB1 LAMP2 LAPTM4A LASP1 LCE1B LCE1C LCE4A LCE5A LCN12 LCN8 LENG8 LHCGR LIG3 LIMA1 LIMK2 LIMS2 LIPI LLGL1 LMOD1 LPAR3 LPCAT2 LPP LRMDA LRP2BP LRP4 LRRC17 LRRC18 LRRC63 LRRFIP1 LRRIQ1 LRRN4 LTA LTBP1 LTO1 LUM LXN LYPLAL1 LYVE1 MACC1 MAF MAGEA11 MAGEA8 MAGEB17 MAGEB3 MALL MAN2C1 MAP1LC3C MAP2K6 MAP3K1 MAP4K5 MAP7 MAPK11 MARVELD1 MATN2 MBOAT1 MCM10 MDFI MDGA1 MDN1 MEOX2 MEPE METTL15 METTL24 MFAP2 MFSD2B MICAL1 MICAL3 MID1IP1 MITD1 MLLT10 MLNR MLXIPL MMD2 MMP12 MMP21 MNMIP1 MOB3B MOBP MOG MPHOSPH6 MPHOSPH8 MPHOSPH9 MPZL2 MRGPRF MROH6 MRPL50 MS4A12 MST1R MSTN MSX1 MTBP MTERF4 MTR MTSS2 MTUS1 MXD3 MXI1 MXRA8 MYBPC1 MYBPC3 MYCBPAP MYH1 MYH11 MYH7B MYL3 MYO5C MYOCD N4BP2 NAB1 NACA2 NANOS1 NAP1L4 NAPSA NAXD NCAPG NDNF NDST4 NEIL3 NEK1 NEK9 NET1 NEU2 NEUROG1 NEXN NFIA NFIB NID1 NID2 NINL NKAIN3 NLRC3 NLRP2 NME2 NME8 NOD1 NOL12 NPAP1 NPFFR1 NPFFR2 NPM2 NPNT NR2C1 NR2F1 NRBP2 NSUN6 NSUN7 NUGGC NUPR1 NWD1 ODAD1 ODAD2 ODAD4 OGN OLFML1 OLFML2A OLFML2B OMD ONECUT1 OPALIN OR10A7 OR10AG1 OR10D3 OR10K2 OR13C2 OR13G1 OR1A2 OR2A14 OR2A5 OR2D2 OR2T10 OR4A15 OR4C13 OR4C45 OR4K14 OR4N2 OR4N4 OR4N5 OR4P4 OR4X2 OR51A2 OR52A1 OR52A5 OR5J2 OR5K3 OR5K4 OR5T1 OR6B2 OR7A17 OR8B12 OR8G1 OR8I2 OR8S1 OR9I1 OSBPL11 OSR1 OTULINL OXLD1 P2RX1 P2RY13 P3H3 PAGE2 PAGE4 PARP16 PATE1 PAWR PBK PBX4 PBXIP1 PC PCDHA4 PCDHB16 PCDHB4 PCLAF PCNA PCOLCE PCSK4 PCSK6 PDC PDE3A PDE5A PDE8A PDGFC PDGFD PDGFRA PDIA2 PDZD4 PDZRN3 PER3 PEX11A PEX6 PFDN5 PFKFB2 PGF PGM5 PGPEP1L PGR PHACTR3 PHF10 PHGDH PHKG1 PIBF1 PIEZO1 PIEZO2 PIGR PIGT PIK3C2B PINLYP PIWIL3 PKD1 PKD2 PKN2 PKP2 PLA2G10 PLA2R1 PLAC8 PLCXD1 PLD2 PLEKHB1 PLEKHG4B PLEKHG5 PLEKHH1 PLEKHH2 PLN PLSCR4 PLXNB1 PLXNB2 PMFBP1 PNMA3 PNN PNPT1 POGLUT3 POLA1 POLE POLK POLN POLR3G POSTN POU2F1 POU3F2 PPIC PPIE PPP1R13L PPP1R1B PPWD1 PRDM5 PRELID2 PRIMPOL PRKD1 PRKG1 PRL PRMT3 PROM1 PROS1 PROX2 PRPF31 PRPF40B PRPSAP1 PSG1 PSG6 PTCH1 PTER PTGDR PTGDS PTGFR PTGIS PTGR1 PTPN12 PTPN20 PTPRB PTTG2 PUS7L PYDC1 PYDC2 PYGM PYY QRFPR QRICH2 RAD52 RAI14 RALGDS RAPGEF4 RAPSN RASL12 RBM19 RBM25 RBMS1 RBMXL3 RECQL5 REEP3 RFC1 RFT1 RFX2 RFX4 RFX5 RGS9 RHBG RHPN1 RIBC1 RIMKLB RIN2 RNASE1 RNASE10 RNASET2 RND2 RNF207 RNPC3 RPA4 RPL24 RPL26 RPL27A RPS25 RPS27L RPS28 RSPO2 RSRP1 RTL3 RUFY2 RXFP2 RXRA RYR3 S100A4 S100A5 SACK1E SAGE1 SAMD12 SAMD3 SAMD7 SATL1 SAXO4 SCARA5 SCD SCGN SCIN SCN7A SCUBE3 SEC31B SELENBP1 SELENOP SEM1 SEMA3A SEMA3D SERP2 SERPINB13 SERPIND1 SFRP2 SH2D1A SH2D2A SH3BP5L SH3D19 SH3TC2 SHPK SIGLEC12 SIM2 SIMC1 SIRT4 SIT1 SIX1 SIX2 SLC12A4 SLC13A3 SLC14A1 SLC15A2 SLC15A5 SLC16A12 SLC16A4 SLC16A5 SLC17A1 SLC22A10 SLC22A16 SLC22A3 SLC22A6 SLC22A8 SLC22A9 SLC23A3 SLC25A18 SLC25A52 SLC26A2 SLC26A5 SLC26A7 SLC29A4 SLC2A1 SLC2A12 SLC35G1 SLC35G3 SLC36A2 SLC38A2 SLC38A4 SLC47A1 SLC51B SLC5A11 SLC5A5 SLC5A7 SLC6A13 SLC6A16 SLC6A20 SLC7A9 SLC9A2 SLC9A4 SLC9A9 SLC9C1 SLCO1A2 SLCO1B3 SLCO4C1 SLF1 SMAD6 SMAD9 SMCHD1 SNAI2 SNAP23 SNED1 SNRNP48 SNTN SNX31 SORBS2 SOSTDC1 SOWAHA SPACA1 SPACA4 SPARC SPATA13 SPATA24 SPATA31H1 SPATA7 SPEG SPICE1 SPINK4 SPINK7 SPRR2A SPTLC3 SPX SREBF1 SRRM2 SRRM3 SRSF5 SRY SSX3 ST18 ST6GALNAC2 ST8SIA6 STARD9 STAT2 STATH STH STK36 STOM STOX1 SUCLG2 SUGP2 SVIL SWT1 SYCP2 SYCP2L SYCP3 SYNE3 SYNGR2 SYT15 SYTL4 TAAR6 TAB2 TACR3 TAGLN TAOK3 TARBP1 TAS2R10 TAS2R20 TAS2R3 TAS2R4 TAS2R42 TAS2R5 TAS2R50 TBC1D26 TBX15 TBX18 TBX22 TCEA3 TCERG1 TCF12 TCHP TCP10L TDRD10 TDRD3 TDRD6 TDRD9 TEF TERB2 TEX101 TEX36 TEX38 TF TFAP2D TFAP2E TFEC TFF3 TFPI2 TGFB3 TGFBR3 THAP2 THBS2 THEM4 THEMIS THOC1 THSD1 THSD4 TIMP3 TLE2 TLK2 TLN1 TLR7 TM4SF4 TMCC2 TMEM106A TMEM120B TMEM131L TMEM182 TMEM203 TMEM210 TMEM215 TMEM26 TMEM31 TMEM45B TMEM63A TMOD3 TMPRSS11A TMPRSS12 TNFRSF11B TNFRSF17 TNFRSF25 TNFSF15 TNFSF18 TNP1 TNRC6A TNS1 TNS2 TOB2 TOP3B TPCN2 TPM1 TPM2 TPRX1 TPTE2 TRANK1 TRIB2 TRIL TRIM22 TRIM45 TRIM51 TRIM72 TRIOBP TRIP10 TRMT13 TRMT44 TRPM3 TSNAXIP1 TSPAN1 TSPAN11 TSSK6 TTC21A TTC22 TTF2 TTLL12 TUBA3E TUBGCP2 TXNIP TYMS TYSND1 U2SURP UACA UBA7 UBQLN3 UFM1 UGGT2 UGT2B17 UGT8 ULBP2 ULK3 UNC5C UNC5CL UPF3A UQCC5 USP25 USP29 UTRN VCAN VIPR2 VMAC VN1R1 VN1R4 VNN1 VNN2 VPS37D VSTM4 VTCN1 VWA3A VWA5B1 VWDE WDR19 WDR38 WDR49 WEE1 WFDC10B WFDC11 WNK1 WNT9A WSB1 WWC2 XKR3 XRRA1 ZBTB34 ZBTB47 ZC3H11A ZC3H7B ZCCHC24 ZCCHC8 ZDHHC11 ZFAND2B ZFHX2 ZFHX3 ZFP62 ZIC1 ZNF100 ZNF107 ZNF112 ZNF114 ZNF117 ZNF135 ZNF138 ZNF208 ZNF221 ZNF235 ZNF251 ZNF273 ZNF276 ZNF280D ZNF30 ZNF300 ZNF311 ZNF334 ZNF337 ZNF347 ZNF404 ZNF415 ZNF418 ZNF423 ZNF471 ZNF492 ZNF506 ZNF518A ZNF519 ZNF532 ZNF546 ZNF578 ZNF594 ZNF605 ZNF652 ZNF665 ZNF675 ZNF69 ZNF701 ZNF704 ZNF721 ZNF724 ZNF729 ZNF732 ZNF780B ZNF805 ZNF83 ZNF841 ZNF862 ZRANB2 ZSWIM9

Column: Table_1.XLSX-Table_1-Unnamed_9
Caption: Bioconductor package in R software. The datasets were analyzed individually and identified the DEGs (**Supplementary Tables S1**)  Click here for additional data file
Genes (1022): ABCB6 ABHD16A ABHD2 ACAD9 ACKR1 ACLY ACOT11 ACOT8 ACTB ACTC1 ACTN2 ACTR3B ACVR1B ACVR1C ACY3 ADAM29 ADGRB2 ADIPOR1 ADRA1B ADRM1 AEBP1 AHNAK AIM2 ALDOA ALG14 ALKBH5 ALKBH6 ANAPC15 ANGPT1 ANKDD1B ANKRD10 ANKRD62 ANKS6 ANO2 ANXA10 ANXA11 AP1S1 AP2A1 AP2B1 AP2M1 APBB3 APLP1 AQP9 ARC AREG ARF4 ARFGEF3 ARHGAP11B ARHGEF10 ARK2C ARL2BP ARL5B ARL8A ARL8B ARMC3 ARMCX3 ARPP19 ARRDC4 ASB6 ASB8 ASCL1 ASPDH ATG101 ATP1A3 ATP2A2 ATP5MC1 ATP6AP1 ATP6V0A1 ATP6V0B ATP6V0C ATP6V0D1 ATP6V0E2 ATP6V1B2 ATP6V1C2 ATP6V1F ATXN10 B3GAT3 B4GALNT1 BACE1 BCAT1 BDNF BFAR BHMT2 BLCAP BLOC1S2 BMERB1 BNIP3L BPHL BRF2 BRI3BP BRINP1 BTBD1 C1orf52 C1orf54 C1orf87 C2orf66 C3orf80 C6orf163 CA10 CA11 CA12 CA8 CACNA1G CACNB1 CACNG2 CACNG3 CADM3 CALB1 CALML4 CALN1 CAMK2N1 CAMLG CANX CAP1 CAPNS1 CARS1 CBLN4 CBX3 CBY1 CCDC106 CCDC177 CCDC190 CCDC196 CCDC3 CCDC43 CCDC6 CCDC92 CCKBR CCNA2 CCNI CCNYL1 CCT2 CDC37L1 CDC42 CDH13 CDH2 CDH26 CDHR1 CDK16 CDK5RAP2 CDYL CELF2 CELF3 CENPC CENPT CEP152 CERS3 CERS6 CFL1 CHCHD2 CHDH CHGB CHM CHML CHN2 CHP1 CHPF CHRM1 CHRM2 CHRNB2 CHST1 CHST10 CHSY3 CIAO2B CINP CISD1 CISD2 CLCN4 CLDN12 CLDN14 CLIP3 CLPTM1 CLRN2 CLTC CLTCL1 CMAS CMIP CMSS1 CNIH2 CNIH4 CNOT7 CNOT8 CNPY4 CNST COA3 COG7 COPA COPE COPG1 COPS3 COPS4 COQ10B COX8A CPEB4 CPLX1 CPNE5 CPT1C CREB3 CRHBP CRMP1 CRNKL1 CRTAP CRYBB1 CRYM CSNK2A2 CSRNP2 CSTF2T CTH CTSA CTSH CTXN3 CUTA CXXC5 CYB5B CYGB CYTH2 DAGLA DBN1 DCBLD1 DCLK1 DCTN3 DDIT3 DDX52 DDX55 DEDD2 DEFB118 DERL1 DESI1 DEXI DGCR6 DIRAS1 DLAT DLX1 DNAH6 DNAJA1 DNAJB9 DNAJC7 DNER DPM2 DPPA4 DRC4 DUSP14 DUSP5 DZIP1 EBP ECHDC2 EEIG2 EFHD2 EFNA3 EFNB3 EHD1 EHD3 EI24 EIF2S2 EIF3M EIF4A3 EIF4H EIPR1 ELAVL1 ELL2 ELMO1 ELMO2 ELOC ELP5 EMD ENO1 ENPP5 ENSA ERG28 ERO1A ERVK3-1 EXOC5 FABP3 FAHD1 FAHD2A FAIM2 FAM13B FAM163B FAM220A FAM78B FAN1 FBXL12 FBXO21 FBXO9 FBXW11 FCHSD1 FDXACB1 FEM1B FEZF1 FGF17 FGF5 FGFBP2 FH FIBP FICD FIG4 FITM2 FJX1 FKBP1A FKBP8 FMO2 FNDC5 FNDC9 FNIP2 FOXJ2 FREM3 FSTL4 FTH1 FUNDC1 FXN GAB1 GABBR2 GABRA4 GABRB3 GABRG2 GABRG3 GAD2 GALNT17 GALNT18 GALNT2 GALNT6 GALNTL5 GAP43 GAPDH GART GATAD2B GBA1 GDAP1L1 GDI1 GEN1 GFPT1 GFRA2 GFUS GGCT GJA1 GLDC GLRX GLYR1 GNAQ GNB1 GNG3 GNG4 GNG5 GOLPH3 GON7 GORASP2 GPATCH2 GPCPD1 GPN1 GPN3 GPR12 GPR141 GPR158 GPR26 GPR45 GPR68 GRB2 GREM2 GRIN2B GRINA GRM3 GRPEL1 GSDMB GSK3A GSTO1 GTF2E1 GTF2H5 GYG2 GZF1 H4C8 HABP4 HARS1 HAUS4 HCCS HCN1 HCN3 HDGFL3 HEATR5A HEMGN HIGD1A HK1 HMGN3 HNRNPA0 HOMER1 HOPX HPCA HS3ST2 HS6ST3 HSD17B13 HSPA13 HSPA8 HTR2A HTR4 HTRA2 HYOU1 IARS1 ICAM5 ICMT IDH3B IFITM10 IFT20 IFT70A IGSF3 IL13RA2 IL20RB ILF2 ILK IMMT INA INPP5A INPP5B IRGQ ISCA1 ITGB4 ITPRID2 JAGN1 JAKMIP3 KATNIP KCNC2 KCNG2 KCNIP3 KCNK1 KCNK3 KCNK9 KCNMB3 KCNQ3 KCNS2 KDM7A KGD4 KHDRBS3 KHSRP KIAA1328 KIAA1958 KIRREL2 KIZ KLF7 KLHDC10 KLHL2 KLHL35 KLHL42 KPNA4 KPNB1 KRABD5 KYAT1 LAMA4 LAMTOR3 LANCL2 LAPTM4B LARP1 LARP6 LDHA LDLRAD4 LDOC1 LGI2 LGR5 LHFPL4 LHFPL6 LINGO1 LONRF2 LPIN1 LRP12 LRRC41 LRRFIP1 LRRTM2 LRTM2 LSG1 LSM12 LSM3 LTV1 LUC7L3 LY6E LYRM9 LYSMD2 MAB21L1 MAD2L1BP MAFG MAGED1 MAK16 MAL2 MAMLD1 MAN1A1 MANBAL MAP2K3 MAPK13 MAPK6 MAPK8 MCCC1 MCFD2 MCHR1 MCOLN1 MDK MDM2 MDM4 MEAF6 MED24 MED31 MEF2D MET METTL1 MIA3 MLF2 MLLT11 MMD MOCS3 MPV17L2 MRPL34 MRPL36 MRPL37 MRPL4 MRPL46 MRPL9 MRPS11 MRPS2 MRPS21 MSC MSRB3 MT2A MTCH1 MTHFD2L MTLN MTMR9 MTRF1L MUC20 MYADM MYG1 MYL2 NACC1 NAMPT NAPA NBEAL1 NCBP2AS2 NCDN NCK2 NDE1 NDEL1 NDUFA2 NDUFS4 NDUFS6 NECAP1 NECTIN1 NEDD4L NETO2 NFIX NHLRC1 NHP2 NIPA1 NIPA2 NIPAL3 NKAIN1 NKAIN2 NKTR NMNAT2 NOP14 NPBWR2 NPHP1 NPM1 NPTX2 NPTXR NRAS NRBP1 NREP NRG1 NRIP3 NRN1 NRSN1 NRSN2 NRXN3 NSG1 NT5DC3 NUAK1 NUDT14 NUDT2 NUMA1 NUMBL NUS1 OAT OAZ1 OAZ2 ODC1 OGFOD1 OLFM1 OPRL1 OR1L1 OR1L3 OR1N2 OR2L13 OR2M3 OR3A2 OR5M3 ORAI2 OTUD6B P2RX7 P2RY2 PA2G4 PAFAH1B1 PAFAH1B3 PAGR1 PAK1IP1 PANX1 PARVB PATJ PCDH1 PCDH8 PCDHA1 PCDHB7 PCID2 PCP4 PCP4L1 PCSK1 PCSK1N PCYOX1L PDCD2L PDE1B PDE6C PDIA6 PDK3 PDP1 PDYN PDZD9 PEAK1 PEF1 PEX12 PFKP PFN2 PGK1 PHACTR1 PHC1 PHF24 PHLDB3 PHYHD1 PID1 PIDD1 PITPNA PKIA PLBD2 PLCD3 PLCE1 PLD3 PLEC PLPBP PLPPR2 PLPPR4 PLRG1 PLXNA2 PLXNA4 PNISR PNMA1 PNOC POC5 POLDIP2 POLR2A POMP POP4 POPDC3 PORCN PPIP5K1 PPM1E PPME1 PPP1R11 PPP1R15A PPP1R2 PPP1R7 PPP2CA PPP2R2A PPP6C PRAF2 PRAG1 PRCC PRICKLE2 PRKAR1A PRKCZ PRLHR PRM1 PRMT8 PRRG2 PRRG4 PSAP PSD2 PSMA1 PSMA5 PSMB2 PSMB5 PSMC1 PSMC3 PSMC4 PSMD12 PSMD2 PSMD8 PSME3 PSME4 PSMF1 PSMG3 PSPH PTDSS1 PTGFRN PTGS2 PTMA PTMS PTP4A1 PTPRN PUS3 R3HCC1 RAB15 RAB29 RAB33A RAB39B RAB3A RAB6A RAB7A RABAC1 RABIF RADIL RALB RANBP6 RANBP9 RAPH1 RARS1 RASAL1 RASGRF1 RASGRP1 RBFOX2 RBFOX3 RBKS RBM5 RBM6 RBP4 RBX1 RCAN2 REEP1 REEP5 RERG RFTN2 RGS7BP RHBDD2 RHEB RHO RIBC2 RILPL1 RIMBP2 RIMBP3 RIN1 RIPOR1 RMDN3 RNF126 RNF14 RNF157 RNF167 RNF187 RNF26 RNF4 RNFT2 ROMO1 RPL22 RPL27A RPP25 RPUSD3 RRAGC RRAGD RRAS2 RRS1 RTBDN RTCA RTN3 RTN4 RTN4RL2 RUFY1 RUNX2 RWDD1 RYR1 S100PBP SAFB2 SARAF SAXO5 SBNO1 SCD5 SCG2 SCG3 SCN3B SEC14L2 SEC61A2 SEMA3B SEMA6B SEMA6D SERINC3 SERPINB8 SEZ6 SEZ6L2 SFXN3 SH3GL1 SHISA6 SHROOM3 SIK2 SIRPB2 SIX4 SKIL SLC16A10 SLC17A7 SLC19A2 SLC1A6 SLC20A1 SLC22A4 SLC25A11 SLC25A17 SLC25A22 SLC25A4 SLC25A44 SLC25A46 SLC2A13 SLC30A3 SLC31A1 SLC32A1 SLC35B1 SLC35E2B SLC43A2 SLC4A1AP SLC4A3 SLC61A1 SLC66A3 SLC67A1 SLC68A1 SLC6A17 SLC7A14 SLC7A8 SLC9A1 SLC9A7 SLC9D1 SLFN14 SLITRK5 SLN SMAP2 SMARCD1 SMDT1 SMPD3 SNAP29 SNAPC2 SNRNP25 SNRNP70 SNRPB SNX11 SNX17 SOCS7 SORCS1 SORCS3 SPATA22 SPHKAP SPRED1 SPRED2 SPRING1 SPRR2D SPRY1 SPRYD3 SPSB1 SQSTM1 SREK1 SRI SRPK2 SRPRA SRSF8 ST3GAL1 ST8SIA5 STAC2 STARD3NL STK32C STK38 STOML2 STRAP STRBP STS STX10 STX12 SULT1A2 SUMO3 SUPT5H SUPT6H SURF4 SV2A SV2C SYAP1 SYCE1 SYN1 SYN2 SYNDIG1 SYNGR3 SYT11 SYT13 SYT5 TAC1 TAC3 TAF2 TAF7 TAGLN3 TARP TAS2R31 TBC1D10A TBC1D10B TBCB TCP10L TDO2 TECTB TET3 TFPT TIA1 TIGD2 TIMM17A TIMM50 TIPE1 TJP2 TMED6 TMEFF2 TMEM115 TMEM121B TMEM127 TMEM163 TMEM184C TMEM185B TMEM223 TMEM237 TMEM35A TMEM59 TMEM70 TMPPE TMX2 TMX4 TNFAIP1 TNFRSF9 TOLLIP TOM1 TOMM22 TOR1A TPI1 TRAPPC3 TRAPPC5 TRIM32 TRIM37 TRMT10B TRMT10C TRMT112 TRPC5 TRPV1 TSHZ2 TSPAN13 TSPAN7 TSPYL5 TTC14 TTC17 TTC7B TTPAL TTYH3 TUSC2 TUT4 TXNDC9 TYRP1 UBA2 UBALD1 UBE2D3 UBE2O UBE2Q1 UBL7 UBLCP1 UBR7 UBTD2 UCHL1 UGP2 ULBP3 UNC13B UQCR10 USP12 USP7 UTP25 UTP3 VAMP2 VARS2 VCP VDAC1 VDAC2 VIPR1 VKORC1L1 VMA21 VPS72 VSTM2L VTA1 VTI1B VWA5B2 VWA7 WASHC1 WBP2 WBP2NL WDR46 WDR74 WDR82 WDTC1 WIPF2 WSB2 WSCD2 XRCC6 YIPF7 YJU2B YWHAB YWHAH YWHAZ ZBTB35 ZDHHC13 ZDHHC22 ZFAND2A ZMAT2 ZNF215 ZNF226 ZNF318 ZNF436 ZNF491 ZNF514 ZNF573 ZNF577 ZNF587 ZNF610 ZNF624 ZNF70 ZNF808 ZNF813 ZNF846 ZSWIM1 ZXDB
